Paper: PMC11154313
Source: Rummagene, which extracts columns of genes from supplementary tables. Genes are given as human symbols even where the study used another organism, and not in the table's order.

Column: biomedicines-12-00395.nxml-Table_5-Gen_HGNC_1
Genes (6): EWSR1, FLT3, GPC3, HIF1A, HLF, MEN1

Column: biomedicines-12-00395.nxml-Table_6-Gene; biomedicines-12-00395.nxml-Table_7-Protein
Genes (8): CAPNS1, FN1, H3-3B, LCN2, OAZ1, RPL30, RPL37, RPS11
